Paper: PMC6151884
Source: Rummagene, which extracts columns of genes from supplementary tables. Genes are given as human symbols even where the study used another organism, and not in the table's order.

Column: or-40-05-2595.nxml--Abbreviation
Caption: their involvement in signaling mechanisms regulating cellular interactions with the microsurroundings and extracellular matrix (**Table II**)  Proteins of the integrin and focal adhesion signaling pathways with enhanced expression in glioblastoma cells of the U87 line after stimulation of TGF-β1ITGA2ITGA8ITGAXITGA3ITGAVITGA5ITGB2ITGB3ITGB1Memo1LAMB1Col15a1COL1A2COL6A1COL7A1RHAMMCDC42RhoARHOCROCK2CK2A2CTNND1Cul1DAAM1APC
Genes (21): APC CDC42 COL1A2 COL6A1 COL7A1 CSNK2A2 CTNND1 DAAM1 HMMR ITGA2 ITGA3 ITGA5 ITGA8 ITGAV ITGAX ITGB1 ITGB2 ITGB3 LAMB1 RHOC ROCK2
